Source: Rummagene, which extracts columns of genes from supplementary tables. Genes are given as human symbols even where the study used another organism, and not in the table's order.

Genes (512): ABCA1, ABCG1, ABHD4, ABTB3, ACAP1, ACBD4, ACE, ACSF2, ACTA2, ADA2, ADAMTS10, ADAMTS6, ADAMTS7, ADAMTSL2, ADAMTSL4, ADGRD1, ADHFE1, ADM, ADRB2, ADSS1, AGRN, AK1, AK7, ALDH1A2, ALDH1L1, ALDH3B1, ALDOC, AMT, AMY2B, ANGPTL4, ANGPTL6, ANKDD1A, ANO9, APLP1, APOBEC3G, APOC1, APOL1, APOL3, ARHGEF3, ARMH1, ATP12A, ATP6V1B1, ATP8B3, AXL, BAIAP2L1, BAIAP3, BCAM, BCAS4, BCL6, BCL6B, BEGAIN, BHLHE40, BIRC3, BMF, BSN, BTBD19, BTD, BTN3A1, C12orf76, C14orf132, C1QL4, C1QTNF6, C1R, C1S, C2CD4C, CA4, CACNB4, CAPN11, CAPN5, CAPS2, CARD11, CBLN3, CCDC74A, CCDC74B, CCDC9B, CD109, CD248, CD300A, CD4, CD52, CD6, CD70, CD72, CD79B, CD83, CDA, CDH5, CFAP45, CFH, CHCT1, CHRD, CHST12, CKAP4, CLCN4, CLYBL, CNFN, CNTN2, COL1A1, COL24A1, COL26A1, COL2A1, COL6A1, COL6A2, COL7A1, COL9A2, COL9A3, CRACR2B, CRHBP, CRIP2, CRIP3, CRYBB1, CRYL1, CSF1, CSPG4, CTSF, CXCL16, CXorf65, CYFIP2, CYTH4, DBNDD1, DCHS1, DDB2, DEGS2, DENND2B, DENND2D, DEPP1, DGKH, DHX58, DLK1, DMD, DMRT2, DMRTA1, DNAJB13, DNAJC22, DNAJC5B, DOCK6, DPEP2, DUSP15, EBF4, EDA, EDA2R, EFEMP2, EFHC2, EFNB3, EGLN3, EGR1, EGR3, ELAPOR2, ELL2, ELN, EMID1, EMILIN1, EMILIN2, EMP1, EPB41L1, EPSTI1, EPX, ERAP2, ERBB3, ERMN, ERP27, ESRP1, EXD3, EXOC3L2, F5, FABP3, FADS2, FAM162A, FAM194C, FAT4, FBLIM1, FBLN1, FBN3, FBXL16, FDXR, FER1L6, FGF12, FHDC1, FIG4, FNDC5, FOS, FOSB, GAA, GAD1, GALNTL6, GAS7, GBE1, GBP1, GBP2, GBP3, GCHFR, GGT1, GIPR, GNG7, GP9, GPA33, GPI, GPM6A, GPR176, GPX3, GRIN3B, GRN, GSN, GSTM2, GSTM3, H1-2, H6PD, HDAC5, HDAC7, HDAC9, HEATR4, HEG1, HELZ2, HEMGN, HES1, HEYL, HIVEP3, HNRNPU, HOPX, HR, HSD11B1L, HSD17B14, HSD3B7, HSPA12A, HSPG2, HVCN1, ICAM3, IFI44, IFI44L, IFI6, IGDCC4, IGFBP2, IGFBP6, IGLL1, IL11RA, IL17RE, IL2RA, IL2RG, IL32, IL3RA, IL5RA, IRF9, IRS1, ITGA2B, ITGA6, ITGA7, ITGB2, JAM2, JCAD, JCHAIN, KALRN, KAZALD1, KCNJ11, KCNMB3, KCNN1, KCNQ1, KIF17, KLHDC1, KLK1, KREMEN2, KYNU, L1CAM, LAMB2, LDHA, LDLRAD4, LGALS3BP, LHPP, LMTK1, LOXL1, LOXL4, LPAR6, LRP1, LRRC32, LSP1, LTBP1, LTBP3, LTBP4, LTF, LY86, MAGED1, MAML2, MAML3, MAP3K12, MAP3K7CL, MAPKBP1, MATN2, MCF2L, MEGF10, MEGF6, MFGE8, MME, MNMIP1, MPO, MR1, MRC1, MRC2, MS4A4E, MS4A7, MTURN, MYCN, MYL4, MYOZ1, MYRF, MZB1, N4BP2L1, NAA11, NAALAD2, NCF1, NCOR2, NDRG1, NEK6, NEURL1B, NFASC, NIPSNAP1, NOTCH3, NOXA1, NR4A1, NR4A3, NRBP2, NTN1, NXPH3, NYNRIN, OAS1, OAS2, OCSTAMP, OLFM2, OLFML2A, OPTN, P2RX1, P2RX7, PAIP2B, PAK6, PAPLN, PAQR5, PARP9, PATL2, PBXIP1, PCDH1, PCSK4, PCSK6, PCYOX1L, PECAM1, PFKFB2, PFKFB4, PHLDA3, PIK3IP1, PIK3R6, PKDCC, PLAC1, PLAT, PLB1, PLCXD1, PLD4, PLEKHH2, PLVAP, PMEL, PNCK, PNPLA3, PNPLA7, PPFIA4, PPM1J, PPM1N, PPP1R3G, PRF1, PROC, PROS1, PRPH, PRR33, PRRT2, PRSS12, PTGER1, PTGER4, PURG, PYROXD2, QPRT, RAB17, RAB26, RAB37, RAG1, RAP1GAP, RASGRP3, RASGRP4, RASSF4, RCN3, REC8, REEP2, REPS2, RGCC, RGS1, RGS9, RHOB, RHOBTB1, RIPOR2, RP1L1, RRAS, RRM2, RYR2, SALL2, SAMD11, SAMD9L, SAT1, SCART1, SCD, SCHIP1, SCPEP1, SDK2, SELENOM, SEMA3A, SEPTIN5, SERPINB9, SEZ6L2, SH2D3A, SH2D3C, SH3TC1, SHC2, SIAE, SIGLEC5, SKIL, SLA2, SLC13A3, SLC16A2, SLC17A7, SLC18A1, SLC29A4, SLC2A3, SLC6A8, SLC8A3, SLFN12, SLFN13, SMAD7, SMAD9, SMARCA1, SMIM24, SMPDL3B, SNTA1, SNX32, SORL1, SOWAHA, SPAG4, SPARC, SPATA18, SPINK4, SPOCK2, SPON2, SREBF1, SRGAP3, SSH3, ST6GALNAC2, ST8SIA6, STARD4, STARD9, STX1B, SULF2, SYNGR3, TAPBPL, TBC1D2, TBX6, TCN2, TDRD9, TGM2, THBS2, THSD7A, THY1, TJP3, TKTL1, TLE2, TLR1, TMEM178A, TMEM45A, TMEM8B, TMOD1, TMSB4X, TMT1A, TNFAIP3, TNFRSF10C, TNFRSF4, TNNI3, TNNT1, TNS1, TNS4, TP53INP1, TP53INP2, TRAF1, TRAF3IP3, TRANK1, TRIM22, TRIM46, TSC22D3, TSLP, TSPAN32, TTC39A, TUBA1A, UBA7, UGT2B28, VCAN, VNN2, VWF, WDR54, WDR86, WFIKKN2, WSB1, XAF1, XIRP1, YPEL3, YPEL5, ZC3H6, ZFP36, ZMAT3, ZNF165, ZNF385C, ZNF540, ZNF792
Column: pntd.0008709.s003.xlsx-Table_3_Transcriptome_results-Supplementary_Table_3_Differentially_regulated_genes_of_WT_and_KO_cells_treated_or_not_with_mycolactone
Caption: and non-treated WT cells, and 487 genes between treated and non-treated SETD1B KO cells (**S3 Table**)  Differentially regulated genes of WT and KO KBM7 cells treated or not with mycolactone.(XLSX)  Click here for additional data file

Genes (145): ABTB2, ADCY1, ADM2, AHSA1, AJM1, ALG1, ALG3, ALG5, ALG8, AMH, ANKRD22, ANXA1, AP3B2, AQP2, ASNS, ASS1, ATP1A3, ATP6V0A1, ATP6V0A2, ATP6V0B, AVPR2, BATF3, BEND6, C3AR1, C5AR1, CCDC78, CD180, CD320, CDC42EP1, CERS2, CHAC1, CHORDC1, CHRNA10, CHST2, CILP2, CLEC4A, CLIC1, CLPTM1, CNR2, COXFA4L2, CRLF2, CTH, CXCR3, CXCR4, CYP1B1, DDRGK1, DKK2, DNAJA1, DNAJA4, DNAJB1, EIF4EBP1, EMC3, EPHX1, FAM222A, FBLL1, FCGR2A, FST, FTH1, FZD9, GDAP1, GLI2, GNG13, GPR35, GPT2, HIC1, HM13, HMOX1, HRH2, HSP90AA1, HSPA6, HSPA8, HSPE1, HSPH1, HTRA3, IDUA, IL18RAP, IL1B, IL24, JAML, LDLRAD3, LHB, LKAAEAR1, MAPK8IP2, MFSD2A, MPZL2, MSC, MTHFD2, NLRP12, NOS3, NQO1, ODC1, OSGIN1, P2RY14, P2RY6, PCK2, PHGDH, PMAIP1, PMP22, PRR22, PSAT1, PSPH, PTAFR, QRICH2, RAB39A, RDH10, RRP9, S100P, SCN4B, SDSL, SEC11C, SELENOS, SESN2, SLA, SLAMF1, SLC1A4, SLC1A5, SLC26A1, SLC27A2, SLC27A4, SLC2A1, SLC31A1, SLC3A2, SLC52A2, SLC6A9, SLC7A11, SLC7A5, SPCS2, SRPK3, SRPRB, STAB1, STC2, STIP1, SULT1E1, SYP, TBL2, THBS1, TMEM198, TMEM201, TMX2, TNFSF18, TSEN15, USP44, WARS1, YY2, ZMPSTE24
Column: pntd.0008709.s003.xlsx-Table_3_Transcriptome_results-Unnamed_5

Genes (785): ABCA1, ABCA5, ABHD1, ABHD14B, ABTB1, ACAP1, ACBD4, ACHE, ACSF2, ACSM1, ACSS1, ACTA2, ADAMTS10, ADAMTS14, ADAMTS6, ADAT2, ADCY4, ADM, ADPRM, AGRN, AHNAK2, AK1, ALDH1A2, ALDH1L1, ALDH3B1, ALDOC, ALKAL2, ALOX12, ALOXE3, ALS2CL, AMT, AMY2B, ANG, ANGPTL4, ANGPTL6, ANKDD1A, ANKRD24, ANKRD34B, ANKRD36, ANKRD36C, ANO9, ANXA2R, APOL3, ARHGDIG, ARHGEF17, ARMH1, ART5, ASGR1, ATG16L2, ATP12A, ATP6V1B1, ATP8A1, ATP8B1, AVPR1B, AZIN2, BAIAP2L1, BAIAP3, BANK1, BBC3, BCAM, BCAS4, BCHE, BEGAIN, BEX5, BIN2, BIRC3, BLTP1, BMF, BSN, BSPRY, BTBD8, BTN3A1, BTNL9, C11orf65, C12orf76, C14orf132, C16orf86, C16orf96, C1QL4, C1QTNF12, C1QTNF3, C1R, C1RL, C1S, C20orf203, C2CD4C, C5AR2, CA4, CACNA1I, CACNB4, CALCOCO1, CAMK1D, CAPN11, CAPN5, CAPRIN2, CARF, CAV2, CBLN3, CBX7, CCDC191, CCDC200, CCDC74A, CCDC74B, CCDC85A, CCDC9B, CCNB1IP1, CCND1, CCND2, CCNG1, CCNG2, CCR7, CCT6B, CD109, CD248, CD300A, CD36, CD37, CD4, CD46, CD52, CD70, CD72, CD80, CDA, CDH23, CDH3, CDK18, CDRT4, CELF5, CEMIP, CES3, CFAP45, CFAP58, CFAP69, CFAP96, CGREF1, CH25H, CHCT1, CHFR, CHRD, CHRNB4, CITED4, CKM, CLEC4F, CLTRN, CLYBL, CNFN, COL23A1, COL24A1, COL25A1, COL26A1, COL6A1, COL6A2, COL9A2, COLQ, CORO6, CPAMD8, CPB1, CPE, CPEB2, CPLX1, CPXM1, CRACR2B, CREB5, CREBRF, CREG2, CRELD1, CRHR2, CRIP2, CRYBA4, CRYBG2, CRYGD, CRYL1, CSAD, CSF3R, CSGALNACT1, CTSF, CXCL10, CYP2A6, CYP2B6, CYS1, CYTH4, DCST2, DDB2, DDIT3, DEGS2, DENND2A, DENND3, DEPP1, DEXI, DGKH, DHRS12, DHX58, DIP2C, DNAH1, DNAJC22, DNAJC4, DNHD1, DOCK6, DPEP2, DPYD, DSP, DUSP1, DYNC2LI1, EBF4, ECHDC3, EDA2R, EEF1A2, EFEMP2, EFHC2, EFHD1, EGFL7, EGR1, EIF3E, EIF4E3, ELFN1, ELL2, EMID1, ENPP2, ENPP3, ENTHD1, EPB41L1, EPB41L4B, EPS8L2, EPSTI1, ERBB2, ERBB3, ERMN, ERO1B, ERVFRD-1, ERVH48-1, ESR1, ESRP1, ETV7, EXD3, FAAH2, FABP3, FAM131C, FAM162A, FAT2, FBLIM1, FBLN1, FBN3, FBXL16, FBXL2, FBXL5, FBXO36, FBXO44, FBXO48, FCMR, FEZ1, FGF2, FGF9, FIG4, FLACC1, FLT3, FLT4, FOS, FOSB, FOXA2, FRAS1, FRMPD3, FXYD6, GAA, GAD1, GALNT12, GALNT16, GARNL3, GAS6, GATM, GBE1, GBP1, GBP2, GBP4, GCA, GDF15, GDF7, GGT1, GGT5, GGT7, GGTA1, GIMAP4, GIPR, GJB2, GK5, GNG7, GOLGA8A, GOLGA8B, GP9, GPC5, GPM6A, GPR12, GPR155, GRAMD1C, GRIN3B, GSAP, GSDMB, GSDME, GSN, GSTA4, GSTM2, GSTO2, GYPC, H1-2, H2AC25, H2AJ, H2BC11, H2BC15, H2BC21, H6PD, HBG2, HBQ1, HDAC5, HDAC9, HES7, HHLA2, HID1, HIVEP2, HLA-DQA1, HLX, HNRNPU, HOPX, HOXA3, HOXC11, HSD17B13, HSD17B14, HSH2D, HSPG2, HTR2B, HVCN1, ICAM5, IDNK, IFI44L, IGBP1, IGDCC4, IGIP, IGLON5, IL11RA, IL15RA, IL18, IL2RA, IL32, IL3RA, IL4I1, INHBA, IRAK1BP1, IRS1, ITGA11, ITGA2B, ITGA6, ITGA8, ITGB2, JAM2, JCAD, JCHAIN, JPH3, JUN, KANK3, KCNH8, KCNJ11, KCNJ4, KCNN1, KCNQ1, KCTD19, KDM7A, KIF17, KIF21B, KIF5A, KL, KLF10, KLF12, KLF7, KLHL24, KLK1, KPNA5, KREMEN1, KREMEN2, KRT8, LAMA3, LCA5, LCN15, LDLRAD4, LEPR, LETMD1, LGALS1, LGI2, LGI3, LGI4, LHPP, LIMS2, LINGO1, LINGO2, LMTK1, LOXL1, LOXL2, LOXL4, LPAR6, LRMDA, LRP1, LRP2, LRRC2, LRRC23, LRRC32, LRRC75B, LSAMP, LSP1, LTBP1, LTBP4, LY75, LY86, LYPD3, LYRM9, MACROD1, MAML2, MARVELD3, MATN2, MCC, MCF2L, MEGF10, MEGF6, MEIS3, MFAP2, MFGE8, MGAT3, MGAT5B, MGMT, MID1, MMP14, MNMIP1, MOXD1, MPP7, MR1, MRAS, MRC2, MS4A4E, MS4A7, MST1, MUC3A, MVP, MXRA8, MYH7B, MYO15B, MYO7A, MYOZ1, MYRF, MZB1, N4BP2L1, NCF1, NDRG1, NDUFV2, NECAB2, NEK3, NEK5, NEURL1B, NFASC, NFATC4, NHLRC4, NICN1, NID2, NINL, NIPSNAP1, NIPSNAP3B, NLRP1, NMNAT3, NMRK1, NNAT, NOG, NOP53, NOSTRIN, NOTUM, NOX5, NOXA1, NPIPA8, NPNT, NPTX2, NR3C2, NR5A1, NR5A2, NRBP2, NRIP2, NSG1, NT5M, NTNG2, OAS2, OCSTAMP, OGT, OLFM2, OPTN, OTUD1, OVOL1, P2RX1, PABPC4L, PADI2, PAPLN, PAQR5, PARD6B, PATJ, PATL2, PCDH1, PCMTD1, PCSK4, PCSK5, PCSK6, PDE2A, PDE8B, PDIA2, PDIA5, PDK1, PEAR1, PFKFB4, PHLDA3, PIANP, PIK3IP1, PIWIL4, PKDCC, PKP3, PLAAT4, PLAG1, PLEKHB1, PLEKHG1, PLEKHG5, PLEKHH1, PLEKHH2, PLEKHN1, PLLP, PLVAP, PNCK, PNPLA3, PNPLA7, PODN, POLR2F, PPFIA4, PPFIBP2, PPM1J, PPP1R9A, PRDM16, PROC, PRPH, PRR36, PRRT2, PRSS12, PSD2, PTGES3L, PTGIR, PTPRB, PTPRM, PURG, PYROXD2, RAB17, RAB26, RAB37, RAG1, RAP1GAP, RASAL1, RASGEF1A, RASGRP3, RASL10A, RASSF4, RCOR2, RCSD1, REEP2, REPS2, RGCC, RGS1, RHCE, RHOB, RHOBTB1, RILPL1, RIMS3, RIN2, RIPOR2, RNF150, RNF152, RORA, RPL12, RRAS, RRM2, RUFY4, RWDD2A, SAMD11, SAMD13, SAMD4A, SAT1, SAXO4, SBF2, SCARF2, SCIN, SCPEP1, SCRN2, SDC3, SDHAF4, SDK1, SDK2, SEC31B, SELENOM, SEMA3A, SEMA3B, SEMA3E, SEMA4A, SEMA4G, SEPTIN5, SESN3, SGSM1, SH2D3A, SH2D3C, SHC2, SHROOM2, SHROOM4, SIAE, SKIL, SLC13A3, SLC16A4, SLC25A27, SLC27A5, SLC2A3, SLC2A5, SLC41A3, SLC4A10, SLC5A5, SLC6A8, SLC7A10, SLC8A3, SLC9B1, SLFN12, SLFN13, SLFN5, SLITRK5, SMAD3, SMAD9, SMIM1, SMIM10, SMIM10L2A, SMIM14, SMIM24, SMTNL1, SNORC, SORL1, SOWAHA, SPACA9, SPAG4, SPEF2, SPEG, SPICE1, SPINK2, SPOCK2, SPON2, SPRED3, SPRY1, SRPX, ST3GAL1, ST6GALNAC2, STAP1, STAP2, STARD9, STAT4, STEAP2, STUM, STX1B, SUCNR1, SUGCT, SULF2, SULT1C4, SULT2B1, SVOPL, SWT1, SYCE1L, SYNGR3, SYNM, SYT17, SYTL1, TBCE, TCEAL2, TCP11L2, TCTN2, TDRD9, TFPI, TGM2, THBS2, TIGD7, TIMP3, TJP3, TLE2, TMC3, TMC7, TMEM107, TMEM178A, TMEM200A, TMEM200B, TMEM71, TMEM74B, TMEM8B, TMOD1, TMPRSS4, TMSB4X, TNFAIP3, TNFRSF13C, TNFRSF4, TNNI3, TNNT1, TNS1, TOX, TOX2, TP53INP1, TPD52L1, TPPP, TRAF1, TRANK1, TRAPPC6A, TRDN, TRIM54, TRIM7, TRIQK, TRPC1, TSC22D3, TSLP, TSPAN2, TTC39A, TTC39B, TUBAL3, TUBB2B, TXNIP, TZMP1, UACA, UBA7, UGT2B28, UNC5A, UPB1, USH1G, UTRN, VAMP5, VCAN, VPS37D, VWA5A, VWDE, WDR27, WDR54, WDR86, WDR88, WFIKKN2, WNT11, WNT2B, WNT8B, WNT9A, WSB1, WWC3, XIRP1, XKR5, YBX2, YPEL1, YPEL3, YPEL4, YPEL5, ZBTB7C, ZC2HC1A, ZC3H6, ZFAND1, ZFP36, ZFP90, ZMAT1, ZMAT3, ZNF121, ZNF157, ZNF277, ZNF285, ZNF300, ZNF337, ZNF345, ZNF347, ZNF354A, ZNF354B, ZNF385C, ZNF391, ZNF396, ZNF404, ZNF449, ZNF471, ZNF514, ZNF571, ZNF717, ZNF83, ZNF841, ZNF891, ZP3, ZSCAN18, ZSCAN30
Column: pntd.0008709.s003.xlsx-Table_3_Transcriptome_results-Unnamed_10

Genes (372): ABCB1, ABCB8, ABTB2, ACOT7, ACTRT3, ADAMTSL5, ADAT3, ADI1, ADRA2A, ADRM1, AHSA1, AIMP2, AKAP3, AKT1S1, ALDH1A1, ALG1, ALG14, ALG3, ALG8, ALYREF, AMH, AMPD3, ANKRD22, ANXA1, AOC2, AP3B2, APLN, AQP2, ARC, ARPC4, ARSB, ATAD3B, ATF5, ATP13A2, ATP1A3, ATP6V0B, AVPR2, BAG3, BATF, BCAR1, BEND6, BICDL1, BMX, BRMS1, BTN1A1, C17orf107, C1orf122, C1orf53, C3AR1, CACYBP, CARD6, CATSPERQ, CCDC78, CCDC86, CCND3, CCNE1, CCNE2, CCR1, CCR2, CCT5, CD2, CD244, CD82, CDK5, CEBPA, CEBPE, CENPI, CEP19, CFAP210, CFAP251, CHORDC1, CHRNA5, CHST2, CISD2, CLEC12A, CLEC4A, CLEC5A, CLPTM1, CLSPN, CMPK2, CMSS1, CNR2, CSF2RA, CXCR3, CXCR4, CYBB, CYP1B1, CYP27B1, CYP2S1, CYP4V2, DDRGK1, DDX49, DGKG, DHCR24, DHX34, DHX37, DHX9, DNAJA1, DNAJA4, DNAJB1, DOHH, DOLK, DOLPP1, DPH2, DPP3, DYNC1I1, EBNA1BP2, ECE2, EGF, EMC3, ENC1, ENOX2, EPDR1, EPHX1, F13A1, FAABTP, FAM111B, FAM131A, FAM174C, FAM222A, FGFBP3, FOSL2, FREY1, FST, FTSJ3, FUT7, FZD9, G6PD, GAPT, GCLM, GDAP1, GDF3, GLIPR1, GNG13, GNG2, GPATCH4, GPR137, GPR68, GPR84, GPR85, GPRIN1, GRWD1, GTF3C6, GUCY1A2, HEPH, HGH1, HHIP, HMOX1, HNRNPM, HSD17B10, HSP90AA1, HSP90AB1, HSPA6, HSPA8, HSPE1, HSPH1, HYAL3, IL18RAP, IL1B, IL1RN, INA, IPCEF1, IPO13, IQCE, IRAG1, ITGA10, JAML, KCTD11, KMO, KPTN, LHB, LKAAEAR1, LMAN2L, LPCAT1, LPXN, LRRC46, LTB4R, LTB4R2, LYNX1, MAP1A, MAPK8IP2, MBD3, MCEMP1, MCOLN1, ME1, MEPCE, MEST, METTL13, METTL25, MFSD2A, MLC1, MLKL, MMP9, MNDA, MPDU1, MPO, MPV17L2, MPZL3, MSRA, MSRB1, MT1M, MTG1, MTHFS, NABP2, NAPA, NBPF1, NCOA5, NDUFAF4, NIBAN3, NKG7, NLRP12, NME1, NOS3, NQO1, NUDC, ODC1, ORAI1, OSGIN1, OSM, P2RY6, PALM3, PCDH12, PEPD, PGBD5, PHTF1, PIGV, PIK3R3, PIR, PLAC8L1, PMP22, POLA2, POLE4, POLR2L, POLR3K, POP1, PPID, PRDX1, PROZ, PRR19, PRR22, PRSS35, PSAT1, PSMB5, PSMC1, PSMC2, PSMC3, PSMD1, PSMD11, PSMD2, PSMD3, PSME3, PSPH, PTPRE, PTX3, QRICH2, RAB39A, RAB5IF, RABEP2, RABEPK, RBM14, RBM47, RDH10, RFLNB, RHOBTB2, RHOH, RNASE2, RNASE3, RRM2, RRP9, RSPH4A, RSU1, RTL3, RTN1, RUVBL1, RYR3, S100A1, S100A11, S100P, SACK1A, SCFD2, SDSL, SEC11C, SELL, SELPLG, SERPINB8, SERTM2, SIGLEC10, SIVA1, SLA, SLAMF1, SLAMF6, SLC19A1, SLC1A3, SLC1A5, SLC22A4, SLC25A20, SLC27A4, SLC29A1, SLC2A1, SLC3A2, SLC4A2, SLC4A8, SLC52A2, SLC5A6, SLC6A9, SLC7A11, SLC7A5, SLC9A1, SLCO3A1, SMG9, SMIM15, SNRNP25, SPATS2L, SPHK2, SPIB, SPR, SPRN, SPTA1, SRM, SRPK3, SRPRB, ST7, STAB1, STIMATE, STIP1, STS, SUSD2, SYN1, SYNC, SYP, SYS1, TAS1R3, TCN1, TCP1, TEX19, TEX261, TFEC, TFRC, THBD, TMCO1, TMEM201, TMX2, TNFSF13, TOMM40, TREML2, TREX1, TRMT61A, TSACC, TSPOAP1, TSSC4, TUBB3, U2AF2, UBE2S, UBFD1, UCHL1, UFD1, UHRF1, USP5, UTP20, VGF, WDR62, WDR77, WFDC1, WNK2, WNK4, YWHAB, ZDHHC14, ZDHHC16, ZFP2, ZMPSTE24, ZNF132, ZWILCH
Column: pntd.0008709.s003.xlsx-Table_3_Transcriptome_results-Unnamed_15

Genes (7): GCLC, GCLM, GGCT, GGT1, GSR, GSS, OPLAH
Column: pntd.0008709.s005.xlsx-Table_5_GSH_cycle_transcripts-Supplementary_Table_5_Expression_of_genes_involved_in_the_GSH_metabolism
Caption: other key enzymes of the GSH metabolism were found between WT and KO cells (**S5 Table**)  Expression of genes involved in the glutathione metabolism.(XLSX)  Click here for additional data file

Genes (79): ACLY, AEN, AGPAT3, AMD1, ARHGAP26, ARHGEF6, BABAM2, BRD7, C12orf42, C5, CAMSAP1, CARD8, CD86, CDH23, CEP295, CEP70, CFAP97, CHKA, CISD2, CPT1A, CSK, CTDNEP1, DTNA, EFHC2, ERAP1, FDFT1, GAB1, GBP5, GNAL, HABP2, IL34, INPP4B, ITGA6, LANCL3, MAP7D1, MAST4, MEGF9, MTFR1, NDUFA1, NDUFS2, NFATC2, NME7, NSMCE1, PAG1, PDE4DIP, PIGL, PITPNM2, PLEKHA2, POLR1B, POLR2F, PPCDC, RAP1GAP2, RFX1, RFX2, RHOG, RICTOR, RILPL2, RNF44, RPL22L1, RRP15, S100A5, SLC4A2, SOX5, SPG11, STK10, STXBP5, TCF4, TET3, TNNT3, TTC28, TUBA1C, VSIR, WT1, XYLT1, ZC3HAV1, ZNF521, ZNF710, ZNRF1, ZSCAN5A
Column: pntd.0008709.s002.xlsx-Table_2_Read_Counts_ASH2L-Supplementary_Table_2_Genes_identified_by_NGS_analysis_of_the_mycolactone_resistant_clone_2
Caption: the second clone (clone 2) yielded insertions with high read numbers at different positions (**S2 Table**)  Genes identified by NGS analysis of the mycolactone resistant clone 2.(XLSX)  Click here for additional data file

Genes (9): ADAMTS7, ARHGAP22, BPTF, HPRT1, IKZF1, MAP7D1, R3HDM2, RELT, SETD1B
Column: pntd.0008709.s001.xlsx-Table_1_Read_Counts_SETD1B-Supplementary_Table_1_Genes_identified_by_NGS_analysis_of_the_mycolactone_resistant_clone_1
Caption: (clone 1) with massively increased read counts in the genes SETD1B, R3HDM2 and RELT (**S1 Table**)  Genes identified by NGS analysis of the mycolactone resistant clone 1.(XLSX)  Click here for additional data file

Paper: PMC7556509
